Gene lists read by software from the paper's tables and supplementary files (Rummagene). Names were converted to human gene symbols, whatever the organism studied; row order is not kept.

Genes (2170): AAAS, AADACL4, AADAT, AAR2, AARD, ABCA1, ABCB10, ABCC1, ABCC4, ABCF1, ABHD16A, ABHD6, ABL1, ACAD11, ACBD4, ACIN1, ACOT1, ACOT2, ACOX2, ACTB, ACTG2, ACTL6A, ACTN1, ACTR1A, ADAM19, ADAM33, ADAMTS8, ADAMTSL3, ADCK1, ADD1, ADGRA2, ADGRA3, ADH5, ADISSP, ADRB3, AFAP1, AFF1, AGAP1, AGAP6, AGO4, AGPAT1, AGPS, AGTR1, AHNAK, AHNAK2, AIDA, AIMP1, AIP, AJM1, AK4, AKAP1, AKAP10, AKAP12, AKAP8, AKIP1, AKIRIN1, AKT1, AKT3, ALDH1A1, ALDH1B1, ALK, ALKBH1, ALKBH5, ALKBH6, AMIGO2, AMOTL1, AMT, ANAPC15, ANAPC16, ANAPC4, ANGPTL1, ANGPTL2, ANKFY1, ANKRD10, ANKRD27, ANKRD49, ANKRD65, ANKS1A, ANKS3, ANO6, ANP32D, ANTXR2, ANXA6, AOC3, AOPEP, AP3M1, AP4M1, APBA3, APLF, APOBEC3C, APOL1, ARFIP1, ARGLU1, ARHGAP10, ARHGEF17, ARHGEF18, ARHGEF25, ARHGEF26, ARHGEF37, ARHGEF39, ARIH2, ARL10, ARL4D, ARL6IP4, ARMC1, ARMC9, ARMH3, ARPIN, ARRDC4, ASB2, ASB7, ASH1L, ASXL1, ASXL2, ATE1, ATF4, ATF6, ATG16L1, ATG5, ATL2, ATL3, ATN1, ATP2B4, ATP5MC2, ATXN1, ATXN1L, ATXN2, ATXN7L1, AVEN, AXIN1, AXL, B3GALNT2, B4GALT2, B9D2, BAG1, BAG2, BANF1, BATF2, BAZ1B, BBOF1, BBS1, BBX, BCHE, BCL11A, BCL2L12, BCL2L2, BCL7B, BCL7C, BCL9, BCO1, BECN1, BEND5, BEND7, BFAR, BGLAP, BICRA, BLOC1S1, BLVRA, BLZF1, BMI1, BMP1, BMP3, BMP4, BMPR1A, BNC2, BNIP2, BOC, BOK, BOLA1, BRD1, BRD3, BRD7, BRK1, BTBD7, BTC, BTF3, BTG2, BTN2A1, BUD13, C10orf143, C11orf58, C12orf43, C14orf119, C19orf44, C1QTNF3, C1QTNF7, C1QTNF9, C1orf174, C1orf21, C1orf226, C22orf23, C22orf39, C3orf70, C3orf80, C6orf47, C6orf89, C8orf88, CAB39L, CACNA1C, CACNA1H, CACNA2D1, CACNB2, CACUL1, CALCOCO1, CALD1, CAMK2G, CAMLG, CAPN7, CAPZA2, CAPZB, CARS2, CASC3, CASP6, CASZ1, CAV1, CAVIN1, CAVIN2, CBFA2T2, CBLL1, CBX6, CBX7, CBY1, CC2D2A, CCBE1, CCDC102A, CCDC107, CCDC117, CCDC124, CCDC127, CCDC14, CCDC146, CCDC159, CCDC174, CCDC50, CCDC6, CCDC66, CCDC69, CCDC85C, CCDC9, CCDC9B, CCL11, CCND2, CCNG1, CCNL2, CCS, CCSER2, CCT3, CD101, CD2BP2, CD63, CD81, CD9, CDC23, CDC26, CDC34, CDC42BPA, CDC42EP3, CDC42EP4, CDC73, CDCA7L, CDH19, CDHR3, CDIPT, CDK11A, CDK11B, CDK8, CDKL1, CDON, CDPF1, CDR2, CDYL, CELF1, CEP162, CEP295, CEP44, CEP68, CEP89, CEP95, CES1, CFL2, CFLAR, CGGBP1, CHCHD4, CHD3, CHD4, CHFR, CHMP3, CHMP4A, CHMP4B, CHMP7, CHRAC1, CHRDL2, CHRM2, CHRM3, CHRNA3, CHRNA5, CHRNB4, CHST15, CHTF8, CHURC1, CIART, CILK1, CILP, CIPC, CIRBP, CIRSR, CITED4, CIZ1, CKB, CLASRP, CLCF1, CLEC10A, CLINT1, CLIP1, CLK3, CLMP, CMTR1, CNGA3, CNIH4, CNKSR3, CNN1, CNNM3, CNOT3, CNPY4, CNTLN, CNTNAP1, CNTNAP3B, CNTROB, COA8, COL15A1, COL16A1, COL21A1, COL24A1, COL28A1, COL4A1, COL4A2, COL5A1, COL5A2, COL6A1, COL6A2, COLGALT1, COMMD3, COMMD6, COMMD7, COPRS, COPS2, COPS6, COPS7B, COPZ2, COQ7, COQ9, CORO1C, COX20, CPA6, CPEB2, CPED1, CPNE1, CPT1A, CPXM2, CREB3, CREBBP, CRELD1, CRISPLD2, CRK, CRTAP, CRTC3, CRYBG3, CRYZL1, CSDE1, CSNK1A1, CSNK1D, CSPG4, CSRP1, CST11, CTDSP2, CTDSPL, CTF1, CTNNBL1, CTPS1, CTSO, CTU1, CUEDC1, CUEDC2, CUL1, CUL2, CUX1, CWC22, CWC27, CYP27C1, CYS1, CZIB, DAAM1, DACT3, DAG1, DAND5, DAP3, DAPK1, DAPK3, DAXX, DAZAP1, DBN1, DCAF10, DCAF17, DCAF5, DCAF8, DCHS1, DCHS2, DCP1B, DCTN2, DCUN1D4, DDAH2, DDR2, DDX17, DDX19A, DDX23, DDX39B, DDX42, DDX5, DDX50, DEDD, DEFB124, DEK, DENND2B, DENND3, DENND6A, DEPTOR, DERA, DES, DET1, DFFA, DHRS4, DHRS4L2, DHX29, DHX35, DIDO1, DIP2C, DIPK1A, DISP1, DIXDC1, DLG5, DLGAP4, DMAC2, DMPK, DMWD, DNAAF5, DNAAF9, DNAJB5, DNAJB6, DNAJC13, DNAJC15, DNAJC21, DNAJC8, DNMT3A, DNTTIP1, DORIP1, DPF2, DPH7, DPM3, DPT, DPYSL3, DRG2, DST, DSTN, DTNBP1, DTWD1, DTX3, DTX3L, DUSP10, DUSP19, DUSP22, DUSP3, DVL2, DVL3, DYM, DYNC1I2, DYNC2I1, DYNLT1, DYRK2, DZIP1L, E2F4, EBF4, ECE1, ECHDC1, ECSIT, EEF1A1, EEF1D, EEF2, EEF2K, EFCC1, EFEMP2, EGR1, EHBP1, EHBP1L1, EHD2, EHMT1, EID1, EIF1, EIF2B1, EIF2B4, EIF2D, EIF2S1, EIF2S3B, EIF3B, EIF3E, EIF3F, EIF3G, EIF3H, EIF3K, EIF3L, EIF4E3, EIF4EBP2, EIF4ENIF1, EIF4G2, EIF4H, EIF5, EIF5B, ELAC2, ELAVL1, ELF2, EMILIN1, EML1, EMP3, ENAH, ENKD1, ENOX1, ENTR1, ENTREP3, ENY2, EOGT, EP300, EP400, EPB41L2, EPC1, EPHA6, EPHA7, EPM2A, ERC1, ERCC3, ERF, ERGIC2, ESS2, ESYT1, ESYT3, ETF1, ETHE1, ETV6, EVC, EVC2, EVX2, EXD3, EXO5, EXOC3, EXOSC1, F2RL2, FAAP20, FAM114A1, FAM117A, FAM120A, FAM120AOS, FAM124A, FAM149A, FAM168B, FAM185A, FAM193B, FAM204A, FAM20B, FAM20C, FAM234A, FAM32A, FAM76A, FAM89B, FAM8A1, FARP1, FASTKD4, FAT1, FAT4, FAU, FAXC, FAXDC2, FBRS, FBRSL1, FBXL12, FBXL22, FBXL7, FBXO10, FBXO17, FBXO30, FBXO32, FBXO38, FBXO8, FBXW4, FER, FERMT2, FERRY3, FGD6, FGF10, FGF2, FGFR1, FGFR2, FHIP2B, FILIP1, FKRP, FLCN, FLNB, FLNC, FLOT1, FLRT1, FLT3LG, FNBP1, FNDC1, FOXD3, FOXF1, FOXF2, FOXJ2, FOXK1, FOXK2, FOXN3, FOXP1, FOXP2, FRAS1, FREM1, FRG1, FTSJ3, FUBP3, FXYD6, FYCO1, FYTTD1, FZD5, FZD7, FZD8, GAB1, GABRR2, GALNT10, GALNT12, GALNT18, GALR2, GATAD1, GBA2, GBP1, GBP2, GCLC, GDE1, GDF5, GDNF, GEM, GFER, GFRA1, GFRA3, GGPS1, GID4, GID8, GINM1, GINS3, GJC1, GK5, GLB1L2, GLI2, GLI3, GLIPR2, GLP2R, GLT8D2, GLYR1, GNA11, GNA12, GNA13, GNA14, GNG8, GNPAT, GOLGA1, GOLPH3, GON4L, GORASP1, GOSR1, GPALPP1, GPATCH1, GPATCH2L, GPC6, GPR155, GPR161, GPR17, GPR42, GPSM2, GPX7, GRB10, GRB14, GREM2, GRIK3, GRIK5, GRIP1, GSDMD, GSE1, GSTM2, GSTM4, GTF2A1L, GTF2F2, GTF2IRD2, GTF2IRD2B, GUCD1, GUCY1A1, GUCY1B1, GULP1, GYG1, GYPC, H1-0, H2AZ1, H2AZ2, HACD1, HACD4, HACL2, HAND1, HAND2, HAUS1, HCFC2, HDAC1, HDAC2, HDAC4, HDAC7, HDGFL2, HEATR6, HECTD2, HERC2, HERPUD2, HFE, HIBADH, HIC1, HIF1AN, HIF3A, HIGD2A, HIKESHI, HIPK3, HLX, HMCN2, HMG20B, HMGB1, HMGN4, HNRNPA3, HNRNPD, HNRNPDL, HNRNPF, HNRNPLL, HNRNPUL1, HNRNPUL2, HOXA10, HOXA11, HOXA13, HOXA2, HOXA3, HOXA4, HOXA5, HOXA6, HOXA7, HOXA9, HOXB2, HOXB3, HOXB4, HOXB5, HOXB6, HOXD10, HOXD11, HOXD12, HOXD13, HOXD9, HP1BP3, HPF1, HPGD, HRH1, HS1BP3, HSCB, HSF1, HSPA2, HSPB1, HSPB6, HSPB8, HSPG2, HTR2B, HTR3A, HTR4, HTRA2, HYI, HYKK, IAH1, ICE2, IDH3B, IFI35, IFITM3, IFT20, IFT38, IFT43, IFT54, IFT81, IFTAP, IGF1R, IGFBP4, IGHMBP2, IGSF9B, IK, IKZF4, IL11RA, IL15, IL17RC, IL17RD, IL26, IL33, IL4R, ILDR2, ILK, ILKAP, IMMP2L, IMPG2, INAFM1, ING1, ING3, ING4, INO80, INO80E, INPP5A, INPP5B, INPPL1, INSC, INSL5, INTS11, INTS15, INTS3, INTS5, INTS8, IPO7, IPO8, IRAG1, IRF2BP1, IRF2BPL, IRS1, ISL2, ISLR, ISOC2, ISY1, ITGA1, ITGA5, ITGA7, ITGA9, ITGB3, ITIH5, ITPKB, ITPR2, JAM2, JAM3, JAZF1, JCAD, JMJD6, JMJD8, JMY, JPH2, KANK2, KANSL3, KARS1, KAT14, KAT2A, KAT5, KAT6B, KATNAL1, KCNB1, KCNH2, KCNK6, KCNMA1, KCNMB1, KCNMB3, KCNN3, KCNQ4, KCNS3, KCTD10, KCTD15, KCTD18, KCTD20, KCTD3, KCTD7, KDM2A, KDM3A, KDM3B, KERA, KHNYN, KIAA1143, KIAA1614, KIAA1755, KIAA2013, KIF13A, KIF5B, KIF7, KITLG, KL, KLF10, KLF11, KLF12, KLF7, KLF9, KLHDC1, KLHDC2, KLHDC8B, KLHL20, KLHL21, KLHL29, KLHL42, KLHL5, KPNA4, KPNA6, KRCC1, KRTCAP2, KXD1, LAG3, LAMA4, LAMA5, LAMB1, LAMB2, LAMC1, LAPTM4A, LARGE1, LARP7, LAT, LATS1, LAYN, LBR, LCAT, LCT, LDB1, LDLRAD2, LENG1, LENG8, LGALS1, LGI4, LGR4, LHFPL2, LIMS1, LIMS2, LIPI, LMAN2L, LMBR1L, LMO3, LMOD1, LOC124900286, LOXL2, LOXL3, LOXL4, LPP, LRAT, LRBA, LRCH3, LRIG1, LRP10, LRP6, LRRC1, LRRC14, LRRC3, LRRC41, LRRCC1, LRRFIP1, LRRN4CL, LRSAM1, LSM1, LSM10, LSM11, LSM14A, LSM2, LSM3, LTBP3, LTBR, LTO1, LURAP1L, LYRM1, LYSET, LYSMD1, LZTR1, LZTS2, MAB21L2, MACF1, MACROH2A2, MAF1, MAFG, MAFK, MAMDC2, MAML1, MAN1A2, MANBAL, MAP2K5, MAP2K7, MAP3K20, MAP3K3, MAP4K5, MAP7D1, MAPK7, MAPKAP1, MAPRE1, MARCHF2, MARCOL, MARF1, MARVELD1, MASP1, MATN2, MAX, MAZ, MBD5, MBNL1, MBNL2, MBOAT1, MCMBP, MCRIP1, MED10, MED11, MED15, MED16, MED17, MED20, MED21, MED22, MED28, MED30, MED4, MEF2D, MEIS1, MEIS2, METTL14, METTL16, METTL17, METTL22, METTL24, METTL5, METTL8, MFHAS1, MICA, MICAL3, MICALL1, MICOS10, MIDEAS, MIER1, MIMS2, MITF, MKNK1, MKX, MLLT10, MLXIP, MNT, MOB1A, MOB2, MOB3A, MOB3C, MON1A, MORN5, MPDZ, MPHOSPH8, MPP7, MPV17L2, MRGPRD, MRGPRE, MRGPRF, MRPL10, MRPL11, MRPL18, MRPL20, MRPL21, MRPL24, MRPL34, MRPL35, MRPL38, MRPL43, MRPL55, MRPL9, MRPS17, MRPS25, MRPS26, MRPS6, MRRF, MS4A12, MS4A4E, MSRB2, MSRB3, MTA1, MTAP, MTCL1, MTERF2, MTFMT, MTFR1L, MTMR11, MTMR12, MTMR9, MTNAP1, MTO1, MTOR, MTR, MTRF1L, MUC12, MUL1, MUS81, MXD3, MXRA7, MYADM, MYCBP, MYEF2, MYH11, MYL6, MYL9, MYLK, MYO1C, MYOCD, N4BP2L2, NAA35, NAB2, NACA, NACC2, NAV2, NAXD, NBEA, NBN, NCK2, NCKAP1, NCKAP1L, NCOA5, NCOA6, NCOR2, NCS1, NDE1, NDUFA11, NDUFA8, NDUFAF2, NDUFAF7, NDUFS5, NEDD1, NEGR1, NEK9, NEMP1, NEURL1B, NFATC2, NFATC4, NFIA, NFIC, NFKB2, NFKBIL1, NFYB, NHEJ1, NIBAN1, NID1, NINL, NIPBL, NKIRAS2, NKX2-3, NKX3-2, NLRX1, NME3, NME4, NME6, NME7, NMI, NOA1, NOAZFP, NOL4L, NOL8, NOL9, NOM1, NOP53, NOTCH1, NPFF, NPIPB5, NPPC, NPR2, NPTN, NPY4R, NR1H2, NR2C2AP, NRBP1, NRBP2, NRP2, NRTN, NSA2, NSD1, NSMAF, NSMCE1, NSMCE2, NSMCE4A, NSRP1, NSUN5, NT5DC3, NTAN1, NTHL1, NTRK1, NTSR1, NUB1, NUBP1, NUBP2, NUDC, NUDT2, NUMA1, NUMB, NUP54, NUPR1, NVL, NXF1, NXN, NXPE1, NXPE4, OLFML2A, OLFML2B, OLFML3, OMA1, OPN1SW, OPTC, OR51E2, OR5K2, ORAI3, OSBPL5, OSGIN2, OST4, OSTM1, OTOGL, OTUD3, OXA1L, P2RY1, P2RY14, P3H2, PABPN1, PAIP1, PALD1, PALLD, PANK4, PAPOLA, PARD3, PARD3B, PARL, PARN, PARP1, PARP10, PARP16, PARP3, PARP6, PARP9, PARVA, PAXBP1, PBRM1, PBX1, PBX2, PBX3, PBXIP1, PCBD1, PCBP1, PCBP3, PCDH7, PCED1B, PCGF6, PCID2, PCIF1, PCMTD1, PCNP, PCNX1, PCSK7, PCTP, PDAP1, PDCD7, PDCL3, PDE3A, PDE3B, PDE4C, PDE4D, PDE5A, PDE9A, PDGFB, PDGFC, PDGFRA, PDLIM4, PDLIM7, PDPR, PDS5B, PDZRN3, PDZRN4, PEDS1, PELO, PER3, PEX2, PFN1, PGBD1, PGM2, PGM5, PHB2, PHC3, PHETA2, PHF10, PHF12, PHF13, PHF19, PHF2, PHF21A, PHF23, PHLDA3, PHLDB2, PHOSPHO2, PHOX2A, PHOX2B, PI15, PIAS3, PIAS4, PID1, PIEZO1, PIEZO2, PIGC, PIGG, PINLYP, PIP4P2, PIP5K1C, PIRT, PITPNB, PKD2, PKDCC, PKIG, PKN1, PLA2G2C, PLA2G4A, PLA2G5, PLAAT4, PLAT, PLCB1, PLCD4, PLD6, PLEKHA2, PLEKHA3, PLEKHG2, PLEKHH2, PLEKHO1, PLOD3, PLPP1, PLSCR5, PM20D2, PML, PNISR, PNMA1, PNN, PNRC1, PNRC2, POGZ, POLD3, POLE4, POLR1D, POLR1E, POLR1F, POMZP3, POPDC1, POPDC2, POU2AF3, PPARGC1B, PPIC, PPIE, PPIG, PPOX, PPP1CC, PPP1R11, PPP1R12A, PPP1R12B, PPP1R12C, PPP1R14A, PPP1R18, PPP1R2, PPP1R9A, PPP2R3A, PPP2R3C, PPP2R5C, PPP2R5E, PPP4R1, PPP4R3A, PPP6R3, PPRC1, PPT2, PRCC, PRDM11, PRDM2, PRDM5, PRDM6, PRDM8, PRICKLE2, PRIMA1, PRIMPOL, PRKAB2, PRKCA, PRKD3, PRKG1, PRKRA, PRMT2, PRNP, PRP4K, PRPF31, PRPH, PRPH2, PRR14, PRSS23, PRSS53, PRUNE2, PSD, PSEN2, PSKH1, PSMA4, PSMB1, PSMB4, PSMB6, PSMC5, PSMD4, PSMD9, PSME1, PSMG2, PSMG4, PTAR1, PTBP2, PTCD1, PTGER4, PTGES3L, PTGFRN, PTGIS, PTGR3, PTGS1, PTGS2, PTMS, PTPN12, PTTG2, PUM2, PURB, PUS3, PWP1, PXDN, PXN, PYGB, PYGO1, PYGO2, QRFP, R3HCC1, RAB11FIP2, RAB13, RAB23, RAB28, RAB34, RABGAP1, RABGEF1, RAD21, RAD50, RAD52, RAD54L2, RAI1, RAI14, RAMP1, RANBP3, RANGRF, RAP1A, RAP1B, RASL11A, RASSF3, RASSF8, RBBP6, RBFOX2, RBFOX3, RBIS, RBM38, RBM39, RBM4, RBM42, RBM43, RBM6, RBM7, RBMS1, RBPJ, RBPMS, RBPMS2, REEP1, REEP3, RELA, RERE, RERG, REST, RET, REXO2, RFC1, RFLNB, RFNG, RFX2, RFX5, RFXANK, RFXAP, RGMA, RGS10, RGS2, RHBDD1, RHEB, RHOB, RHOJ, RIC8A, RIGI, RIN3, RIPK1, RNASEH2B, RNASEH2C, RNF150, RNF167, RNF216, RNF217, RNF25, RNF26, RNF38, RNF7, RNPEPL1, RNPS1, RO60, ROBO1, ROR1, ROR2, RP9, RPAP1, RPAP3, RPF1, RPL10A, RPL12, RPL13, RPL14, RPL15, RPL17, RPL18A, RPL19, RPL22, RPL24, RPL27, RPL27A, RPL3, RPL35, RPL35A, RPL36AL, RPL4, RPL5, RPL6, RPL8, RPP14, RPP21, RPRD2, RPRM, RPS10, RPS11, RPS13, RPS15, RPS15A, RPS16, RPS19BP1, RPS20, RPS23, RPS24, RPS25, RPS27A, RPS6KA5, RPS6KB1, RPS7, RPTOR, RRAS, RRP8, RSBN1, RSBN1L, RSL24D1, RSPO2, RSU1, RTEL1, RTF1, RTL6, RTP4, RTRAF, RUFY1, RUNX1T1, RUSC2, RWDD1, RWDD2B, RWDD3, RXRB, RYBP, RYK, RYR3, S100A6, SACK1D, SAE1, SAFB, SAMD4A, SAMTOR, SAP30, SAP30BP, SAP30L, SARNP, SART1, SATB1, SAXO6, SCGN, SCMH1, SCN11A, SCN7A, SCN9A, SCUBE2, SCYL2, SDC3, SDC4, SDHAF1, SDHD, SDK1, SEC23A, SEC23IP, SELENOM, SELENOW, SEMA3A, SEMA3C, SEMA3E, SEMA4B, SEMA4C, SENP3, SENP6, SENP7, SEPTIN10, SEPTIN9, SERPINB6, SERPINE3, SERTAD3, SERTAD4, SETBP1, SETD1A, SETD1B, SETD2, SETD3, SETD5, SETD7, SF1, SF3A2, SF3B4, SF3B6, SGCB, SGCE, SGF29, SGMS2, SH3D19, SH3PXD2A, SHARPIN, SHISA9, SHISAL1, SIN3A, SIPA1L2, SIRT1, SIRT4, SIVA1, SIX5, SKIC2, SLAIN2, SLC12A4, SLC15A3, SLC16A1, SLC18A3, SLC24A3, SLC25A12, SLC25A26, SLC25A28, SLC25A3, SLC29A1, SLC2A4, SLC2A4RG, SLC2A8, SLC37A3, SLC38A1, SLC4A2, SLC4A7, SLC5A7, SLC71A1, SLC8A1, SLC9A9, SLFN13, SLK, SLMAP, SLX9, SMAD2, SMAD4, SMAD5, SMARCC1, SMARCE1, SMCHD1, SMIM26, SMIM28, SMTN, SMYD4, SNAP29, SNAPC2, SNAPC5, SNAPIN, SNF8, SNRPA, SNX15, SNX19, SNX25, SNX27, SNX33, SNX7, SNX9, SOBP, SOCS2, SOCS6, SOHLH2, SON, SORBS1, SORBS2, SORCS1, SOWAHC, SOX11, SOX12, SOX13, SPAG7, SPART, SPATS2L, SPCS3, SPEG, SPG21, SPINDOC, SPINK13, SPINK6, SPNS1, SPOP, SPR, SPTSSA, SQOR, SRC, SRCAP, SREK1IP1, SRF, SRP68, SRRM1, SRRM2, SRSF1, SRSF3, SRSF4, SRSF5, SRSF7, SSBP2, SSC5D, SSPN, ST13, ST8SIA1, STAC, STARD13, STARD9, STAT3, STAT5B, STAT6, STAU1, STK3, STK35, STK38, STK38L, STK40, STOM, STON1, STRN3, STUM, STX16, STX17, STX2, STX8, STXBP4, STYX, SUDS3, SULF1, SUOX, SUPT16H, SUPT20H, SUPT3H, SUPT4H1, SUPT6H, SURF1, SUZ12, SVIL, SYDE1, SYDE2, SYF2, SYNM, SYNPO2, SYPL1, SYS1, SYT10, SZRD1, TAB1, TAB2, TACC1, TACR2, TADA3, TAF11, TAF5L, TAF6, TAGLN, TANC1, TAPBPL, TARDBP, TARS1, TBC1D1, TBC1D19, TBC1D20, TBCEL, TCEA1, TCF21, TCF7L1, TCIM, TCOF1, TCP11L1, TEAD1, TEAD2, TEAD3, TENM3, TENT4B, TENT5B, TEP1, TEPSIN, TES, TFCP2, TGFB1I1, TGFBR1, TGFBR2, TGIF2, THAP1, THAP11, THAP3, THAP4, THAP7, THAP8, THBS3, THBS4, THG1L, THNSL2, THOC5, THOC7, THRB, THUMPD1, THYN1, TIA1, TIAL1, TIGD7, TIMM10B, TIMM44, TIMM9, TIPE1, TIRAP, TLE3, TLE5, TLK1, TLN1, TLR3, TLX2, TM9SF3, TMC3, TMEM106B, TMEM109, TMEM117, TMEM123, TMEM129, TMEM14C, TMEM150A, TMEM161A, TMEM186, TMEM200B, TMEM218, TMEM245, TMEM250, TMEM252, TMEM51, TMEM64, TMEM71, TMEM74, TMEM80, TMTC2, TMUB1, TMX4, TNC, TNFRSF14, TNFRSF1A, TNFSF12, TNFSF15, TNIP2, TNRC18, TNS1, TOMM5, TOMM7, TOP2B, TOR1AIP1, TOX, TOX4, TPCN2, TPD52L2, TPM1, TPM2, TPRA1, TPSG1, TRA2A, TRAF5, TRAF7, TRAFD1, TRAPPC3, TRIM28, TRIM39, TRIM47, TRIM65, TRIO, TRIOBP, TRIP10, TRIP6, TRIR, TRMT10B, TRMT13, TRMT61A, TRNAU1AP, TRPC4, TSEN15, TSHZ1, TSHZ2, TSHZ3, TSPAN11, TSPAN15, TSPAN18, TSPAN2, TSR3, TSSC4, TTC14, TTC23, TTC28, TTC31, TTF1, TTLL11, TTLL3, TUBA1A, TUBB6, TUBD1, TULP3, TUSC1, TXLNA, TYW3, U2AF1, UBALD1, UBE2E1, UBE2G1, UBE2G2, UBE2H, UBE2I, UBE2Q2, UBE2R2, UBE2V1, UBE3B, UBE3C, UBE4B, UBOX5, UBP1, UBR1, UBR2, UBR4, UBR5, UBTF, UBXN1, UBXN10, UBXN2A, UCK1, UCN3, UEVLD, UFSP2, UIMC1, UNC45A, UPF2, UQCC1, USB1, USP12, USP19, USP20, USP21, USP34, USP39, USP7, UTP11, VAMP1, VANGL1, VAPA, VASP, VCL, VCPKMT, VDAC2, VEGFB, VEZF1, VIP, VIPAS39, VIPR2, VIRMA, VPS13A, VPS13B, VPS28, VPS29, VPS37C, VPS54, VWA1, WAC, WASF2, WBP1, WDCP, WDR1, WDR33, WDR35, WDR6, WDR70, WDR73, WDR86, WDTC1, WFDC1, WIZ, WLS, WNK2, WNT5B, WNT6, WNT9A, WWTR1, XKR4, XPA, XRCC1, XRCC6, XXYLT1, XYLT1, YAE1, YBX1, YPEL5, YY1, YY1AP1, ZACN, ZBED5, ZBTB26, ZBTB39, ZBTB4, ZBTB45, ZC3H10, ZC3H13, ZC3H4, ZCCHC10, ZCCHC24, ZCCHC9, ZDHHC4, ZDHHC7, ZEB1, ZFAND3, ZFAT, ZFHX4, ZFP2, ZFP36L1, ZFP69, ZFTA, ZFYVE1, ZKSCAN3, ZKSCAN8, ZMIZ1, ZMPSTE24, ZMYM1, ZMYM5, ZMYND11, ZNF112, ZNF134, ZNF142, ZNF143, ZNF154, ZNF16, ZNF17, ZNF174, ZNF181, ZNF197, ZNF208, ZNF211, ZNF214, ZNF219, ZNF227, ZNF232, ZNF233, ZNF235, ZNF239, ZNF248, ZNF263, ZNF266, ZNF274, ZNF282, ZNF3, ZNF302, ZNF317, ZNF319, ZNF32, ZNF322, ZNF333, ZNF337, ZNF34, ZNF343, ZNF345, ZNF35, ZNF354A, ZNF354B, ZNF354C, ZNF358, ZNF37A, ZNF384, ZNF394, ZNF398, ZNF407, ZNF410, ZNF425, ZNF438, ZNF444, ZNF462, ZNF471, ZNF48, ZNF480, ZNF491, ZNF496, ZNF500, ZNF501, ZNF502, ZNF503, ZNF507, ZNF511, ZNF512, ZNF514, ZNF518B, ZNF519, ZNF526, ZNF527, ZNF548, ZNF558, ZNF559, ZNF561, ZNF564, ZNF577, ZNF580, ZNF581, ZNF584, ZNF585A, ZNF585B, ZNF594, ZNF609, ZNF615, ZNF623, ZNF639, ZNF644, ZNF649, ZNF652, ZNF655, ZNF665, ZNF687, ZNF688, ZNF691, ZNF692, ZNF703, ZNF71, ZNF74, ZNF740, ZNF747, ZNF766, ZNF768, ZNF775, ZNF777, ZNF783, ZNF784, ZNF787, ZNF79, ZNF83, ZNF835, ZNF853, ZNF865, ZNF879, ZNRD2, ZNRF1, ZSCAN12, ZSCAN21, ZSCAN25, ZSCAN29, ZSCAN31, ZSCAN9, ZSWIM6, ZSWIM8, ZYX, ZZEF1, ZZZ3
Column: 41467_2020_20087_MOESM11_ESM.xlsx-Supplementary_Data_8B-FinucaneSEG_Colon_Sigmoid
Caption: S-LDSC. We determined that the non-coding annotations retained the bulk of the overall signals (**8**)  Supplementary Dataset 8

Paper: PMC7721881 (part 32 of 81)
